Source: Rummagene, which extracts columns of genes from supplementary tables. Genes are given as human symbols even where the study used another organism, and not in the table's order.

Genes (7): UBE2N BRCA2 BRCA1 PARP1 RAD51 APLF BARD1
Column: gkae211_supplemental_file.pdf-12-Unnamed_0

Genes (5): BRCA1 BARD1 UBE2N RAD51 PARP1
Column: gkae211_supplemental_file.pdf-12-Unnamed_4

Paper: PMC11162786
